Paper: PMC13529961
Gene lists read by software from the paper's tables and supplementary files (Rummagene). Names were converted to human gene symbols, whatever the organism studied; row order is not kept.

Column: v1.xml-TABLE_1-Gene
Genes (17): ACTB, AMH, DAZL, DDX4, GAPDH, NANOG, POU5F1, PRM1, SOX2, SOX9, SS18L1, STRA8, SYCP3, THY1, TNP1, UCHL1, VIM
